Source: Rummagene, which extracts columns of genes from supplementary tables. Genes are given as human symbols even where the study used another organism, and not in the table's order.

Genes (16): NFATC1 SOX9 TP53 SOX2 CXCR3 POU5F1 CD274 E2F1 THY1 NANOG CD63 FOXO3 CD44 ACTA1 PROM1 CD24
Column: cells-10-02842.nxml--Antigen
Caption: Biolegend. Antibodies conjugated with metal that were used in CyTOF analysis are listed in **Table 1**  Antibodies used for CyTOFNANOGVIMENTINP53CD133CD51/CD61CD63SOX9SOX2CD183MitofusinCD90PDL1INTEGRIN b7ASMAE-CADHERIONNFATC1MUSASHI-1CK18CD24FOXO3CD4453BP2OCT4β-cateninE2F1

Paper: PMC8616083
